Gene lists read by software from the paper's tables and supplementary files (Rummagene). Names were converted to human gene symbols, whatever the organism studied; row order is not kept.

Genes (83): ACE, ACTB, AGTR1, AGTR2, BAX, BCL2L1, C3, CCL19, CCL2, CCL3, CCL5, CCR2, CCR5, CD34, CD38, CD4, CD40, CD68, CD80, CD86, COL4A5, CSF1, CSF2, CSF3, CXCL10, CXCL11, CXCL8, CXCR3, CYP1A2, CYP7A1, ECE1, EDN1, FAS, FASLG, FN1, GAPDH, GNLY, GUSB, GZMB, HLA-DRA, HLA-DRB1, HMOX1, ICAM1, IFNG, IKBKB, IL10, IL12A, IL12B, IL13, IL15, IL17A, IL18, IL1A, IL2, IL3, IL4, IL5, IL6, IL7, IL9, LRP2, LTA, MYH6, NFKB2, NOS2, PGK1, PRF1, PTGS2, PTPRC, REN, RPL3L, SELE, SELP, SKI, SMAD3, SMAD7, STAT3, TBX21, TFRC, TGFB1, TNF, TNFRSF18, VEGFA
Column: MUS-56-1077-s001.docx-1-Unnamed_1
Caption: Supporting Information 1  Click here for additional data file

Genes (9): BCL2, CCR4, CCR7, CD19, CD28, CD3E, CD40LG, CD8A, FOXP3
Column: MUS-56-1077.nxml--Unnamed_0
Caption: downregulated in the fingolimod arm relative to placebo after 4 weeks of treatment, including FOXP**3**  Immune‐related genes with significantly different changes from baseline to week 4 in the fingolimod arm relative to the placebo armGeneBCL2CCR4CCR7CD3ECD8ACD19CD28CD40LGFOXP3

Paper: PMC5724488
